Gene lists read by software from the paper's tables and supplementary files (Rummagene). Names were converted to human gene symbols, whatever the organism studied; row order is not kept.

Genes (48): APC2, BCLAF3, CCDC183, CCDC186, CGA, CHRM1, CHTF8, COL5A1, CR2, DCP2, EWSR1, FLNC, GCC2, GPR137C, H3-5, IPO8, ITIH1, KISS1, MCTP1, MIIP, MPEG1, MRPL10, MUC16, MUC19, NDUFA5, NEURL1, NPR2, PIK3CG, PMF1, PSME2, RALB, RANBP9, RNPEPL1, SHISA8, SLF2, SPCS3, SPEG, SPEN, ST6GALNAC5, TAMALIN, TRAPPC12, TRIM3, TRMT9B, USP37, WDR97, XKR7, ZC3H11A, ZNF592
Column: 41598_2018_Article_29384.nxml--Gene_Name
Caption: an ion ratio ≥2 or ≤0.5. Only 49 UniProtKB validated sequences were evaluated (Table **1**)  Proteins quantified by iTRAQ-MARS. Identification and quantification of proteins were performed using the Protein Pilot Paragon MethodMRPL10APC2ST6GALNAC5RNPEPL1NPR2CHTF8CCDC183CCDC186COL5A1CR2NEURL1FLNCGRASPCGAGCC2H3F3CIGHV3–33IPO8GPR137CITIH1DCP2MPEG1KISS1MIIPSPENMUC16MUC19MCTP1CHRM1NDUFA5PIK3CGPMF1PSME2KIAA1456SHISA8RANBP9RALBEWSR1SPCS3SLF2SPEGTRAPPC12TRIM3USP37CXorf23WDR97XKR7ZC3H11AZNF592

Paper: PMC6054674
